Paper: PMC9352921
Gene lists read by software from the paper's tables and supplementary files (Rummagene). Names were converted to human gene symbols, whatever the organism studied; row order is not kept.

Column: mmc12.xlsx-Myod1-TF
Caption: Supplementary Figure S12
Genes (8): MYOG MEF2A MYOD1 PAX3 MEF2C PAX7 MYF6 MEF2D

Column: mmc12.xlsx-Myog-TF; mmc12.xlsx-Mef2b-TF
Caption: Supplementary Figure S12
Genes (6): MYOG MYOD1 MEF2A MYF6 PAX3 MEF2C

Column: mmc12.xlsx-Mef2a-TF; mmc12.xlsx-Mef2d-TF; mmc12.xlsx-Myh2-TF; mmc12.xlsx-Myh3-TF
Caption: Supplementary Figure S12
Genes (7): MYOD1 MYOG PAX3 MEF2A MEF2D MYF6 MEF2C

Column: mmc12.xlsx-Mymk-TF
Caption: Supplementary Figure S12
Genes (6): MEF2A MEF2D MYOG MYF6 MYOD1 PAX3
